Gene lists read by software from the paper's tables and supplementary files (Rummagene). Names were converted to human gene symbols, whatever the organism studied; row order is not kept.

Genes (37): ACTA2, AIFM1, ALB, ALDOB, ALK, APP, AR, CCDC8, EGFR, ETS1, FRAT2, GATA1, GPR37, GRB2, GSK3B, H2BC21, HSF1, HSPB1, IL4R, NEDD8, PXN, REPIN1, RFC5, RPL30, SHC1, STAT5A, STUB1, TBP, TELO2, TP53, TRMT1, TUBA1C, TUBB6, UBC, YBX1, ZNF480, ZYX
Column: 8635329.f1.docx-0-PNP_projection_value_D_k_of_37_core_network_biomarkers
Caption: Figure S1: the genetic and epigenetic network (GEN) for normal liver cell. Figure S2: the genetic and epigenetic network (GEN) for NAFLD&NASH. Figure S3: the genetic and epigenetic network (GEN) for PBC&PSC. Figure S4: the genetic and epigenetic network (GEN) for HCC. Figure S5: the core genetic and epigenetic network (GEN) for normal liver cell 41. Figure S6: the core genetic and epigenetic network (GEN) for NAFLD&NASH. Figure S7: the core genetic and epigenetic network (GEN) for PBC&PSC. Figure S8: the core genetic and epigenetic network (GEN) for HCC. Table S1: the projection values of the 37 network biomarkers NAFLD&NASH pathogenesis and NAFLD&NASH-associated hepatocarcinogenesis. Table S2: the projection values of the 40 network biomarkers in PBC&PSC pathogenesis and PBC&PSC-associated hepatocarcinogenesis. Table S3: a list of ranked drugs to prevent hepatocarcinogenesis of NAFLD&NASH (A) and PBC&PSC (B)  Click here for additional data file

Genes (39): ACTB, ADRB2, ALDOB, APP, AR, BPTF, CEBPA, CEBPE, CSNK2A1, EGFR, ESR1, ETS1, FRAT2, GATA1, GSK3B, H2BC21, H3-3A, HUWE1, IGF2, LMNB1, MDC1, NRF1, PCK1, PGR, PPP2CA, RFC5, RPL23A, RPL30, RYR2, SMAD5, SP3, SRF, STAT5A, TIMP1, TP53, TRMT1, TSC22D1, UBC, ZNF480
Column: 8635329.f1.docx-1-PNP_projection_value_D_k_of_40_core_network_biomarkers

Paper: PMC6174771
